Gene lists read by software from the paper's tables and supplementary files (Rummagene). Names were converted to human gene symbols, whatever the organism studied; row order is not kept.

Genes (6): TP53 FGF2 RB1 CLEC3A FGFR1 MDM2
Column: ijmm-55-06-05533.nxml-Table_I-Potential_targets

Genes (5): MMP9 VEGFA GATA3 TP53 CXCR4
Column: ijmm-55-06-05533.nxml-Table_II-Potential_targets

Genes (8): SIRT6 BCR BCL2 TRIM26 LDHA CXCR4 MATN4 NAT10
Column: ijmm-55-06-05533.nxml-Table_III-Potential_targets

Paper: PMC12021390
